Paper: PMC13562644
Source: Rummagene, which extracts columns of genes from supplementary tables. Genes are given as human symbols even where the study used another organism, and not in the table's order.

Column: 41467_2026_76411_MOESM2_ESM.pdf-0-Unnamed_0
Genes (8): CDK1, MMP3, HMMR, FABP1, GART, SMC2, CDCA3, RPL22L1
